Source: Rummagene, which extracts columns of genes from supplementary tables. Genes are given as human symbols even where the study used another organism, and not in the table's order.

Genes (295): AFF2, CCNF, MBTPS2, PGBD4, GPR162, XPOT, PCNT, RNF34, CPNE7, GSKIP, YPEL2, THAP11, TLCD3B, MFSD11, SHANK1, CLPTM1, WDR5, TLK2, MPZL3, CYTH2, CHTF8, KLK10, POLR3E, GFRA1, KLF16, BRSK1, CDH3, SCN8A, RAB12, TUBGCP5, MC1R, UBQLN2, WIF1, TP53RK, TMX4, DDX54, PDZD7, SLC27A2, RNF215, SYNE4, RNF128, ZKSCAN2, ARHGAP32, FRAT2, CA7, HCN4, PRDM4, LRRC4B, MIEF1, CALCA, DOC2A, DDRGK1, RIMBP2, TBCD, SLC23A2, CELF2, SNAP29, COX10, POLR2C, LINGO3, ZNF367, PDK3, DLEU7, GLRA2, KIF5A, ADGRL1, L3MBTL2, EIF4ENIF1, HSPA8, PRR15L, ASB8, HACD1, GAREM1, NIPA2, RNPS1, KLHL34, GCHFR, RTN4RL1, ZFYVE1, PSMD13, USP5, ZNF628, LRFN5, RTL6, KNSTRN, FHIP1B, RLIM, DMWD, ZNF562, TOLLIP, PCCA, HOMER3, KCNMA1, SLC35E1, UBR7, DENND6B, BTBD6, RMI2, IDH3A, TMEM184B, TULP2, ITGA3, HECTD4, LPCAT4, INA, XKR7, ZFY, SGSM1, PGAP3, NETO1, KLHL26, TLE6, ACBD4, SYT7, MAP2K5, ZBTB7A, RPS6KA4, KRABD5, SLC9A7, MOAP1, CDCA5, PRPF40B, DDX3Y, SYAP1, USP47, VPS35, TUBB8, PIP5K1C, QPCTL, EBP, FAHD1, CDKN2D, RASD2, CACNG8, SEZ6, JOSD1, CPEB1, ASIC2, EXOSC1, RANGRF, RAB11FIP3, PPM1E, TBC1D24, MTMR4, FBXO27, LMO7, GDE1, NLE1, NOVA2, NELL2, PPP2R5B, RETREG3, DOK6, ZDHHC15, GGN, LIPG, GPHN, DPY19L2, TSPAN9, ZCCHC3, GAS7, RORA, SLC6A4, NEU3, KANSL2, ARPP19, NPM3, SOX1, KCNA1, ST8SIA1, ARMC7, ANKRD2, CABLES2, ANGPTL6, NT5DC3, SACK1G, P4HA3, TUBB3, TXNDC11, CORO7, INSM2, ANKRD24, RRP12, PDE4C, GALR1, TIMM50, PELI3, LDAF1, ATP6AP1, ASS1, CELF5, PGS1, ALKBH6, CHODL, JKAMP, TUBGCP4, ORC6, SCML2, WDR13, DCAF12L2, NRIP2, MRM1, ADAT1, STMN3, ABCB9, RNF43, RILP, GPR83, RIC3, ZNF174, ZNF28, P3H3, UCHL3, RFC5, RNF113A, TM6SF1, CHM, KPNB1, SAMD14, POLR3A, MADD, CRHR1, IL34, PCDH8, PTGR3, ZNF512B, CFAP410, NEURL4, TCEA2, G6PC3, LRFN1, ACE, GINS1, SYNGR4, MEIS3, FKBP11, SYTL2, RTN2, ZNF597, ZSCAN29, MED31, ZNHIT2, ZNF829, TMSB15A, RTTN, WARS1, ASB6, PDZD9, GNPNAT1, PRMT8, KITLG, LRRC49, THUMPD1, TEF, PPP4R4, FOXRED2, TIMM8A, SPINDOC, GPR176, PTPRM, MED26, FAM234B, CACUL1, PPP1CA, NALCN, AR, BTBD1, FRY, BCO2, POLR1E, ZBTB45, SENP8, SLC35F4, RANGAP1, TMEM25, EPB41L3, PARN, NF1, TTC7B, CTXN2, CCNE1, CCNY, PIGT, PKD1, SEC14L4, IER2, QTGAL, EIF3A, CLDN6, FAM171A1, BAIAP2L2, RPP25, ECD, TENM4, SLC16A8
Column: elife-70779-fig8-data2.xlsx-Raw_enrichment_results-Unnamed_505
Caption: of the adjusted p-value of each term. See also Figure 8—source data 1 and **Figure 8—source data 2**  Enrichment results of the genes in the consensus module (colored ‘turquoise’)

Genes (300): ZC3H7B, ANKRD42, SEC14L6, STAM, TANGO6, B9D1, ENO2, ARMH4, LMTK3, PIGQ, IGFL4, OPRL1, F7, YEATS4, IL17RA, DTX1, CCDC106, INSC, DDX28, DNAJA4, TM9SF4, TLE5, SAMD10, SESN3, ARCN1, IDS, EARS2, RITA1, MPND, LRFN1, NTHL1, SUGP2, PRDM10, PLCB1, ZNF468, NOMO1, RRP12, PALM3, CD226, PPP1R9B, ADSL, RNASEH2B, XK, P3H3, DHDH, PRR14L, HS3ST4, ZNF554, KDM2B, REXO5, MDGA2, CLTC, MYPOP, HOMER2, SOCS7, PDZD8, XYLT2, SPATA2L, GRM5, FBXO27, LMO1, CACNG2, CRYM, KL, KLHL1, ASXL3, ZNF48, RPS6KA5, VRK1, G6PD, GRK3, EIF5AL1, ANKRD27, GPRASP2, DESI1, CDIN1, COL5A1, MARK2, DNAJC9, PDZD9, TMEM38A, TMEM25, RHOV, MEIOB, MBOAT7, DYRK1B, GLCE, ZNF248, PPM1E, CDK16, PDCD11, OPA3, RALBP1, CELF1, KCNJ4, NRSN2, MAGEE1, WDR25, AP1S2, NOVA2, TAOK3, ARF3, SBF1, MMS19, VAC14, SSTR1, ARMH3, TLN2, ORC6, NETO1, ZC3H7A, ACOT8, TMEM200C, GEMIN7, BTBD2, GNB3, WSB2, FSD1, ADCYAP1, MAP2K4, FMNL1, SBNO1, PARP6, FRMPD3, TBKBP1, EIF3A, NDEL1, LRRC37B, CDKL5, ZNF829, CAPN1, CARM1, CDS2, DNMT3B, NPTXR, TUBG1, SIRAL2, TPBGL, QTGAL, CBLN2, DOK4, ZSCAN2, KCNB1, CACNB3, MYCBP2, FOXRED2, ZNF213, PTGR3, GID8, POLR3A, IFT38, SNN, GLT8D2, ZNF569, GIT1, APBB1, SLC1A6, GNG7, NAP1L3, BRSK2, CSNK1G2, PCSK1N, TUBGCP4, DLG4, DUT, ZNF597, CRIP2, PIWIL4, BAHD1, HAS1, TUBGCP5, CRTC1, CCKBR, CASKIN1, MAGEL2, MMP17, PIP4K2C, PIN1, GABPB1, ACOT4, NLGN2, MYO5B, UNC79, ZNF286A, DNAJA3, FAIM2, AP2B1, TIMP2, KCNA5, VPS51, NRXN2, SCAMP5, BMP4, DNAL4, DNAAF9, TBC1D25, MORN4, SEC14L4, FGF14, NCAM2, ZMYND11, FBXO10, TMEM59L, CLIP3, TEF, RRAD, TOR1A, TEDC2, NFE2L1, CD276, HROB, RHNO1, C2CD5, MSL1, GSG1, MATK, CCDC184, PITPNM2, UTP4, ZXDB, IL11, NUDT4, TBC1D10C, CLMP, DPP3, SLC12A6, EIF2S1, SYT3, DAGLA, LRRC37A, TK1, TTC12, TP53BP1, ATP6V0C, KCNH6, SLC38A1, SFXN3, MINDY3, MBTPS2, NUP50, PRDM12, PKP3, POLD3, GRB2, ICAM5, TRIM37, GRIA3, EEF2K, THAP10, LMO7, CDCA5, KCNG2, RPA1, HABP4, GNS, SUMO3, DKK3, MTMR4, DHX40, OCRL, ZNF267, GLA, EIF2AK4, SGSM2, TUNAR, RBP5, PARP11, RTN1, GRIN2D, VAT1L, HDIP1, TUBB3, TIMM50, TMSB4Y, GJD2, TCEA2, KLK5, LIG3, ABCA3, SCML2, FZR1, ZMYM3, RAB12, GRK5, PTCHD1, ATRX, EXOSC1, MYZAP, SLC8A2, TM6SF1, ACVR1B, UPF2, CYB561, TMEM184B, NALCN, KICS2, NANP, B4GALNT1, SART3, SLC7A4
Column: elife-70779-fig8-data2.xlsx-Raw_enrichment_results-Unnamed_506
Caption: of the adjusted p-value of each term. See also Figure 8—source data 1 and **Figure 8—source data 2**  Enrichment results of the genes in the consensus module (colored ‘turquoise’)

Genes (300): ZNF875, LRFN1, SEMA6B, TMEM121B, SLC9A5, CCDC47, ARHGAP44, RASGRP2, CHGB, SREBF2, ZNF570, MARCHF9, DCUN1D2, TEX30, ANKRD2, APLP2, AMIGO2, VAMP1, CHAC1, DAAM1, PTPRM, CDR2, ACOT9, ITFG1, PDHA1, CACNA1G, ALPK3, TIMM50, NOVA2, TXNRD1, HOMER3, MFSD12, LHB, RHOF, TRIM3, SP6, CBX6, XKR7, GJD2, YPEL1, INPP5F, CHRDL2, ACSL4, LRRC56, FKBP11, TOMM5, GRIN2B, TRIM66, KCNJ4, TRIB3, DDX6, BMAL1, GRAMD1B, CCNF, RAPGEFL1, RCOR2, TMOD1, YBX2, RPUSD2, MBD1, PRKACA, PPP5C, CERK, RHOT1, INPP5J, KCTD17, DACH1, MYADM, RAB40C, CELF5, SMPD3, PDPK1, FAM180B, TUBG2, NR2E3, LDAF1, OTUB2, CORO6, TRIM37, GPRASP3, DMWD, UTP14A, DIRAS1, TCEA2, IKBKG, APBB1, MAP3K10, TAOK3, RPH3AL, TMEM185A, USP20, GSKIP, ARL17A, MRPS16, FGF14, NBEA, VPS51, CALHM1, KATNB1, ZNF649, TMEM229B, ZC3H7A, MYCBP2, GALR2, MEIS2, RNF112, USP5, RTN4RL1, RBP5, LOC102724594, DNMT3B, KLHL35, USP11, MRPL42, EEF2K, DISP2, KIF23, CBX8, DIP2C, MAP3K14, PITPNM1, MTRFR, DDX3Y, CDYL2, CACNB2, EXOC3L2, SIN3B, CACUL1, EXOSC1, SLC35E4, C14orf132, TERF2, SHANK1, CDKL5, RSL1D1, MNT, UBE2Z, NONO, ADCYAP1, CCND2, HPS6, RASL10B, ARMCX2, GRK5, PNMA1, TEDC1, BCAT1, AKAP8, ADISSP, SESN3, DMXL2, EXOSC2, VAPA, ZNF689, CRABP1, CHRNA4, IFT38, PTER, EPN1, TSPAN9, C2CD4C, YPEL2, RBBP7, FAM133A, WNT10B, TEF, CALB2, LPIN2, WDR76, ANKEF1, TIMP2, C17orf75, TP53BP1, MOB2, SLC35A2, ZNF25, NMRK2, ZNHIT2, BTBD2, XPOT, UBFD1, CFAP119, RACGAP1, COPS2, PLBD2, CELF6, OLFM1, XIAP, NETO1, SLX4, DESI1, GPR68, CCDC92, LENG9, NETO2, SBK1, DLG2, YIPF2, ALDH1A2, ZNF529, PGK1, KCNMB4, SYNGR3, HPX, MLST8, FANCA, ISLR2, OCEL1, INTS6, AMER1, EPOP, POLR3E, AP3D1, TMUB2, NAALAD2, BICDL1, ANXA11, PVALB, FAAP24, ATRX, SUGP2, TAMALIN, ZNF57, ARMC6, ARHGEF25, CALM3, BTBD1, PI4K2A, FEN1, DDX54, PDXDC1, KLHDC2, EIF5AL1, NDN, OBI1, SIRAL2, PTGIS, CDIP1, SLC25A17, MMS19, CORO1C, RCVRN, MAPK8IP2, RAB26, VPS35, ATP6AP2, TTC19, DYRK1B, MPND, RALBP1, DLK1, EPN3, CLTC, CA4, TBC1D24, NLE1, NRIP1, BCL11B, HAS3, SEC23A, SMG8, CA12, ULK1, SEC61A2, KCNJ14, TBC1D30, SEZ6L, PGS1, KAZALD1, ACE, DBP, NECAB3, ZSWIM3, DEPDC5, GCH1, DRD2, ARCN1, CARM1, SLC66A2, KANSL2, SIX4, PCBP3, FBXO22, KPTN, POLR2A, LANCL3, TIGD7, ZGLP1, TRPC6, NPTXR, APP, WDR13, ZDHHC24, SLC2A3, NOL4, ZNF628, TIGD3, C11orf58, PTGR3, KLK10
Column: elife-70779-fig8-data2.xlsx-Raw_enrichment_results-Unnamed_507
Caption: of the adjusted p-value of each term. See also Figure 8—source data 1 and **Figure 8—source data 2**  Enrichment results of the genes in the consensus module (colored ‘turquoise’)

Genes (298): NCBP1, LINGO3, CBX6, TBC1D30, SLITRK1, RORA, CYP46A1, ZNF382, CACNA1G, TTC9B, LPIN2, EEF1A2, TM6SF1, CSNK2A1, CDIN1, UPK2, ZNF540, HS3ST3B1, BEX1, RBFA, AVPI1, KRAS, FBXL19, YIPF2, CBX4, INCENP, CDHR1, TMOD2, PIM2, DCTN5, APPBP2, TRAP1, GAS7, PDHA1, MAMLD1, ZNF410, C1QTNF4, LARP4B, CIT, CDH13, CACNB3, SOHLH1, CHD3, PIANP, CA10, RAB35, PTGR3, CTSA, TSLIG3B, WIZ, PRMT8, ZNF780B, EIF3A, BTRC, DBNDD1, NTHL1, TACC2, PABPC1L2B, ZNF615, MAP4K2, ACY3, NTN4, OTUB1, TRIM3, PEX26, SYTL2, CAMK2G, PTPRR, NIPA2, CDK5R1, CDKL1, ORC6, LMNTD2, ZG16B, RBFOX3, PISD, RPS6KA6, APOOL, GSPT1, EID3, MAP1LC3A, GCHFR, FZR1, SVOP, LOC102724594, CCDC106, CASKIN1, ADGRL1, GDPD1, CA11, CDR2, CACNG8, NALF2, ITFG1, OCEL1, RITA1, GPR107, ASPHD2, TIGAR, INPP5F, TMPRSS6, ZW10, RAB12, IGLON5, OR2C1, CHTF8, RAI1, FRMPD1, NAPG, DIAPH2, SKIDA1, PTRH2, SLX4, NR4A1, CAPN1, PPRC1, GLYR1, NAPA, UNC13A, TNK1, CDC25B, MOCOS, MAP6, ARFIP2, PCSK1N, RHBDL3, ZNF41, MMS19, CHORDC1, USP25, SNRPN, DDX6, FIBCD1, CHRNA5, ARIH1, DHX40, ISM1, RASL10B, ZNF77, MARK4, USB1, SGSM2, HS3ST2, FTCD, EEF2K, PHLPP2, NCR3LG1, CFAP119, FDX2, TRMT6, PGP, PDK3, SBNO1, NECAB3, GH1, BTBD10, SUGP2, TEDC2, CEP126, ZNF569, KLK10, BCL7A, SHROOM2, YEATS4, NRIP3, PIP4K2B, DCLK1, B4GALT5, MRM1, ARF3, CBX7, EPB41L3, CCDC88C, ENO2, RUNDC3A, SLC38A6, PEAK1, SENP8, SFTPA2, ASIC1, CKMT1B, MBD2, OSBP2, SCARB1, CDC123, MZT1, TENM1, YWHAH, JKAMP, TIMM29, MEI1, PRR15L, CERK, CYP27B1, C1QL3, ZFP28, LRRC49, XRRA1, CRHR1, MYPOP, SELENOV, RTL1, KCNH6, ARHGAP36, SLC9A7, TMEM106C, CYP1A1, HRK, CLSTN3, GAS6, DYNLT3, SH3KBP1, VAPA, KCTD17, PUS1, DTWD1, CHP1, KCNG2, CANT1, ARMC6, ZFP90, WDHD1, SLC47A1, EFNB2, ANKRD2, TAFA5, NLRP2, CSDC2, LRRC36, RRN3, ADNP2, TIPE1, THOP1, CNTNAP1, SULT1A2, HERC1, SLC25A45, SLC6A4, SPIRE2, RNF157, ST13, AARS1, PPP4R4, UBXN6, PI4K2A, VRK1, NSF, NEURL1, ARG2, BEX5, CNTN5, WIPF2, TRAPPC6B, PHOSPHO1, JSRP1, ADAMTS5, RTL9, SYNGR1, LIAT1, MAPK1, ATP6V0C, PIP5K1C, TNFRSF13C, H2AJ, TM6SF2, VPS26B, ZNF33A, C19orf73, JOSD1, PHKB, SPRED1, SHC2, ZNHIT2, PNMA8A, BMERB1, CTSF, CYTH2, PDCD2L, FOXJ2, TMSB4Y, SCN3B, SORD, EEF2, DNMT3B, TMEM272, BAHD1, DKC1, REPS2, SHISA9, DDN, NTRK3, RHBDL1, DUSP8, SNURF, TEX30, DACT3, PAFAH1B1, TIMM50
Column: elife-70779-fig8-data2.xlsx-Raw_enrichment_results-Unnamed_508
Caption: of the adjusted p-value of each term. See also Figure 8—source data 1 and **Figure 8—source data 2**  Enrichment results of the genes in the consensus module (colored ‘turquoise’)

Genes (294): SLC41A2, HACD1, LEO1, ARMCX5, PTMS, MRTFB, GRK5, FUT1, MAP7D2, POLE, PDPK1, KCNT1, NEU3, WNT3, ASIC2, GID4, ABCA3, MSL3, EML1, PLEKHA1, AKAP10, INTS5, METTL2A, TIGD3, HSD11B2, CCND2, DYRK1B, MFSD12, SLC2A3, BICDL1, SLC9A7, ZNF592, NAGPA, UPK2, USP31, WDR37, RASGRP1, NRIP1, BCAS3, NONO, SIAE, LRRC37B, BCL11B, ARMC6, GABRB3, SELENOV, CTSD, CDK16, MIEF1, PLPP7, SOCS7, UTP4, HDIP1, KCNJ11, THAP10, FLYWCH1, POLR1G, FKBP11, GABRQ, ABCC1, RAB27B, MATK, NALF1, PANK2, MMD, SCN4A, LANCL3, ZNF335, DNAJC5, FBXO33, SYNGR1, PAK3, PGBDF, EPB41L3, TRPC6, SPTBN4, PDE4A, ZNF597, ZNF839, SCYL1, STRC, TUBGCP5, NPTXR, CAPN1, RANGAP1, DHX40, ANKRD2, IPO7, ZFYVE27, SPATA2, BMERB1, WIF1, PHKB, NOVA2, C11orf71, ZNF567, DPF1, VPS53, MEIS2, B3GNT4, CCDC32, NAPG, COMMD3, ZNF33B, PANX1, ARFIP2, RTF1, ABHD8, PABPC1L2A, ELAVL3, NDUFA9, PPP2R5B, MMP15, SULT1A1, UBE2Z, FGF8, IGLON5, SMIM17, BMAL2, CORO7, DET1, FAM171A2, DCAF12L2, SLC25A42, MLST8, TIMM8A, YJEFN3, M6PR, AP3M1, LRRC55, LASP1, ADNP2, SYN3, FXYD7, EPN1, GLG1, SREBF2, AVPI1, NCAM2, TM7SF3, AMDHD1, GNG7, OTUD5, RWDD2B, SLC27A2, STN1, EARS2, SPRING1, C17orf75, SMARCD1, GNAL, FAM161B, RHEBL1, TMX4, FBXL19, SSTR3, TLE6, SLC37A4, RBP5, FLRT1, STRN4, TUNAR, TCF25, RDH13, EFNB2, CCDC47, RSPH14, TRAP1, MSANTD4, C2CD4C, DGCR6, DUOX2, TIMM29, CHRNA3, NAP1L3, DACT1, METTL1, ZNF711, TPM1, LGMN, DRG1, MGAT3, PFKM, PKD1, VSIG10L, KRT86, MAP1LC3A, MBOAT7, MPP1, CPLX3, DGAT2, PRKCB, NCS1, MAP3K10, LMTK3, SRXN1, CHAMP1, AKAP8, RHOV, GIT2, BBS4, TBC1D16, KCNAB3, HCN2, ANXA11, EXOSC3, WBP11, DCTN5, ALG12, ATP7B, PARP6, NLGN2, FHOD3, SLC35A2, KCNN1, CDH3, RALBP1, STK26, ATL1, SEPTIN3, NBR1, SEMA6B, CBX8, ZNF286A, PTPRS, PPP2R1A, NAALAD2, WDR24, GAL, SLC35E1, PAFAH1B1, MESP1, WNT10B, VAC14, CALM3, SLITRK5, CDR2, NOLC1, TSLIG3B, NECAB2, PRPSAP1, NXPH3, ZSWIM9, RASSF7, PORCN, SPATC1L, RBFA, NANS, GGT7, TIMM10B, RTN1, SPTBN2, FBXW8, B4GALNT1, CHODL, COPB1, ZBTB7A, SIPA1L3, DDX55, HPS4, MORN4, TACC2, TBC1D24, MTFMT, CDC50B, CA10, AACS, ACTN1, SCML2, LRIT2, THYN1, DOC2B, UCHL3, CAMK1D, PPFIA3, KRT17, CLTC, FAABTP, LINGO1, TASP1, LONP2, NECAB3, SHISA9, ZNF668, GALR1, PTRH2, RFPL2, KCNMB4, SCO1, SOHLH2, DESI1, CAMKK1, UNC119B, RAB40A
Column: elife-70779-fig8-data2.xlsx-Raw_enrichment_results-Unnamed_509
Caption: of the adjusted p-value of each term. See also Figure 8—source data 1 and **Figure 8—source data 2**  Enrichment results of the genes in the consensus module (colored ‘turquoise’)

Genes (295): STIP1, MYO5A, EPOP, LBHD1, MOV10L1, POLRMT, RAB35, SPPL3, P3H3, BMS1, KCNG2, SPINT2, ADAMTS5, TOP6BL, AFG2B, KREMEN2, EPS8L1, SGSH, DGCR2, SMARCA1, NOPCHAP1, FOSB, DRG2, MEIOC, TOM1L1, CDKL5, ASB8, DPAGT1, TLK2, HCN4, EIF1AX, MACROD2, FOXJ2, KRT81, NHSL2, SYN3, PPP5C, SCARB1, RNFT2, TMEM132C, PHOSPHO1, CCDC3, ITPKA, NDN, NPM3, PRSS36, MARCHF9, CA12, CENPV, FXR2, PHLDA2, ULK3, MED26, ATP6V0C, CDIP1, ACAD8, TESC, TPBGL, STAM, ASIC2, CELF6, RHOT1, TFE3, SPRED1, ATP2A2, PIK3R2, NETO2, CHORDC1, PTF1A, DDN, SPOP, CACNB1, MGAT3, LRFN5, GEMIN4, RANGRF, USP22, ELK3, BCAS4, KCNA1, MYO16, MPPE1, NOMO3, MAP1LC3A, VPS18, PDGFD, DPF1, GABRA5, TUBB3, DEGS2, CAMSAP1, WIZ, CCSER2, DBP, DCAF10, INPP5F, ZNF556, EIF3C, ZNF668, VSIG10L, RERG, PEG3, TESMIN, ADPRM, KLHL33, NTRK3, PARN, HMCN2, ZNF512B, DAAM1, TRHDE, DACT3, SNX32, UBE2O, ZFYVE27, ATP6V0D1, CKMT1A, CYP46A1, DHDH, RPRML, APP, SHC2, RPUSD2, DEAF1, WNT11, POU6F1, TCEAL1, ELOVL3, MORN4, INSC, FBXL16, ALG11, PRMT1, PRPS2, TRPC5, LMO7, CALB2, NSDHL, MIEF1, CILP2, TIGAR, RAB26, FAM110A, ARF3, GABPB1, ZFR2, KBTBD3, TLE5, LTBP4, ABHD12B, SCN4A, TIGD3, C2CD4C, MINAR1, BMAL2, PFKP, NEXMIF, GPC3, MESP1, USP11, ELFN2, GGNBP2, ZNF829, ADCY9, SLK, PGAM5, YPEL4, GABARAPL1, ADAT1, ZNF503, EML1, CBX4, CNKSR2, ARK2N, FKRP, TMEM132E, RRP7A, WDR13, IDH3A, PITPNB, TANGO6, VPS33A, HS3ST4, HS6ST3, FAM133A, GNAL, UBFD1, TTC9B, CDK16, ZFP28, CREB3L3, HAS1, CTR9, ZNF774, COQ6, CDH22, OTUD5, MTHFD1, PIWIL4, MYRFL, P2RX5, PTPRR, PLEKHA1, TOX3, TNFRSF13C, CHODL, TCF20, FSIP1, POMT1, LIAT1, TIAM1, GALNT16, ABCC8, ZNF215, PI4K2A, CORO2A, CBX6, CLTC, EARS2, DZIP1, ECSIT, NR2E3, CDCA5, HAP1, TRAF3, TMEM143, KLHL42, PCNT, CDHR1, LENG9, DDA1, PROSER3, TIPE1, ABCC1, CCNA1, TIMM10B, NIP7, PORCN, ZC3H7B, PGP, CADM1, CLSTN3, GSS, PTRH2, SLC25A45, TMEM74B, CDKN2D, RASGRP1, ALG1, CHGA, ZNF528, MCHR1, GNAZ, DIRAS1, RASD2, C14orf132, PISD, LRRC37A3, SMARCA4, SLC38A6, CFAP20, SFRP5, BORCS8, KCND1, PIP5K1C, DGKE, PLCB1, CCNF, RNF24, ATP2A3, ST8SIA3, HYOU1, AFG3L2, CACNA1I, TMEM200C, GALNT8, VAPA, CACNG3, ARL4D, LIG4, BRCC3, TUBA1B, FAM24B, MBTPS1, PDCD7, IFT38, NRGN, ZG16B, GPRASP1, ATP23, TINCR, BCAS3, PSMC4, LONP2, CHM
Column: elife-70779-fig8-data2.xlsx-Raw_enrichment_results-Unnamed_510
Caption: of the adjusted p-value of each term. See also Figure 8—source data 1 and **Figure 8—source data 2**  Enrichment results of the genes in the consensus module (colored ‘turquoise’)

Genes (300): GNG13, TLK2, MMP24OS, CLTCL1, EVL, PDXDC1, CORO7, C11orf58, NPAS1, TBC1D16, HIPK4, ZFY, SAMD10, SLC26A11, GSKIP, FOXJ2, ASS1, SEPTIN3, CARM1, GSS, FERRY3, ZBTB25, CAMKK2, CSNK1G1, UNC13A, GBF1, EPS8L1, JKAMP, RPGRIP1L, C10orf88, GOLGA7B, DNAJA4, FKBP1A, KCNIP2, ITFG1, GABRG3, WNT10B, WDR76, FOXRED2, ARHGAP28, KIRREL2, SLC2A14, ANKRD24, ACLY, AVPI1, RGS9, SYAP1, IL17RA, TMEM132C, GCAT, ATXN7L3B, PKMYT1, GNG2, RET, CACNB2, BCR, GSG1L, KLHL42, CCDC144A, EML1, NOMO3, ZNF546, CELF6, MAGEE1, ADSL, LARGE1, NDEL1, RIC3, KCNMB4, N4BP1, GGN, TMEM132E, NCAN, PHLPP2, KLHL35, FAABTP, STRN4, DIAPH2, CSNK2A2, SLC16A7, NPTN, ANKLE2, SLC4A8, CDC50B, HS6ST3, FAM24B, M6PR, CACNA1I, SPINT2, HAS1, ADAMTS5, ZPR1, VAT1L, PRR14L, HRK, CITED1, TMSB15A, EFNB3, CCDC184, DCTN5, HLF, OBI1, KCNA5, KCNJ12, PPP2R1A, TMED6, FLYWCH1, CCSER2, KCNA1, ALDH1B1, ZNF830, KRT8, BOLA2, ALKBH5, HPRT1, ZNF749, RAB3A, CA4, SREBF2, PRPH, RNPS1, PDPK1, VSTM5, ZNF57, WARS1, QPCTL, MYBBP1A, AP1M1, PBX4, VPS11, TP53RK, NLRC3, NEDD4L, ATP2A3, AFG3L2, HTR2C, KLHL34, PITRM1, TUB, HAS3, CARS1, PTRH2, POLRMT, PCSK2, PKNOX2, THNSL1, NUAK1, TACC2, RHEBL1, DENR, OXGR1, TMEM38A, TBC1D24, IGHMBP2, HS3ST4, APP, PCSK1N, GLB1L3, SCYL1, KREMEN1, LIN7B, PACSIN2, METTL22, SNRPN, C20orf202, SNCG, WDR13, JMJD6, CYB561, MMP24, CPT1C, DET1, SLC25A15, SESN3, APBA2, SYNGR4, GLT1D1, MGRN1, ZNF845, WDR45, IRS2, CA11, PLCB4, SYN1, PI4K2A, SLC66A2, CARMIL2, MPPE1, DEF8, TSLIG3B, CLP1, TRIM72, GCHFR, EPS8L2, TSPOAP1, FANCM, CYP27B1, DMXL2, KCNK4, FSIP1, KCNMA1, GVQW3, NUMBL, ZBTB7A, RAPGEF1, ARK2C, ZNF585A, SLC30A4, SLC25A45, C17orf75, KPNB1, VPS53, UNC45A, PRSS8, NXPH3, CDK17, SUGT1, SORCS3, PTPRO, MAP2K4, HACD3, AASDHPPT, ANAPC7, LTK, VPS51, GRIA4, MOAP1, LIN52, GABBR2, TIAM1, GNA11, UBFD1, SFRP5, SPC24, PRNP, ARNT2, GPRASP2, LRRC37A3, RNMT, KCNC1, GRIPAP1, AMN, ADNP, NMRK2, STAC2, SHC2, ZNF41, MLST8, CHAC1, ARPP19, GPR176, OCRL, EIF4G2, ZNF69, BSCL2, GLOD4, DHRS11, C2CD2L, BMERB1, CBX7, MESP2, CNKSR2, KAT7, SYT5, GATC, SGSH, MIS18A, SLC39A9, GNB3, PDHA1, PCDH19, PTPRS, PNMA8A, ADAM11, ZNF215, TMEM250, RADX, MIEF1, PDXP, PIP4P1, SYT12, RFC5, ZNF470, PIP4K2B, PNMA6F, ST13, C11orf68, FGF22, DUSP3, MAP3K10, KCND1, FAM219B, OPTN, SAFB, EIF2S3B, ARIH1, RBFA, HSDL1, PANX2, PTHLH
Column: elife-70779-fig8-data2.xlsx-Raw_enrichment_results-Unnamed_511
Caption: of the adjusted p-value of each term. See also Figure 8—source data 1 and **Figure 8—source data 2**  Enrichment results of the genes in the consensus module (colored ‘turquoise’)

Genes (298): DCTN5, DPAGT1, TRHDE, MYZAP, EIF2AK4, ZNF14, CHRNA3, NDRG4, GABRB3, TK1, SHD, PLD6, TXNDC16, RCVRN, ATP2B3, LTBP4, SYP, LRFN3, SORCS1, AVPI1, CEMIP, NHS, MAP1S, ZFYVE27, TUBA1B, GGN, ABCC1, RIC8B, PGK1, ITGA3, PTHLH, ARIH1, SULT1A4, FGF22, POLR3F, STT3A, SMPX, POLR3A, PLEKHA1, ENDOV, AKAP5, GATD1, ZIK1, MYADM, NDFIP2, GLT1D1, RNF152, GALR3, MMP24OS, ADAMTS5, CHD3, SNX32, BICDL2, KCNA5, PRH1, RTN1, DRICH1, RLIM, KCNG1, RASGRP1, CNTN5, GLB1L2, SPOP, SULF2, HUNK, TRIM66, UBXN6, SYNDIG1L, GUCY1A2, SH3KBP1, CCDC120, PCSK1N, HSPA14, CBLN1, LMO1, ST8SIA5, NSMCE3, DMWD, PLEKHA5, SEC16A, PHKB, PSD, RPP25, GABARAPL1, TERF2, RTL8C, TMEM132D, PRDM12, CA4, GPRASP1, CACNG5, HSD11B1L, PGAP3, APAF1, ZNHIT2, RAD51AP1, MESP1, HEMK2, TCEA2, GRIN2D, GPR158, TMEM186, NR4A3, TLE5, ZNF821, RCCD1, PIM2, XPNPEP2, DDN, MYBBP1A, AP2A1, RPAP1, CDK5R1, MBNL2, SLC5A2, CNMD, TPTE2, ARVCF, SYNGR1, SPATS2, SIRPA, ENO2, MRM3, RNPS1, PLEKHD1, SLC2A3, MCAT, NOS2, CACNA1H, NCR3LG1, RNF34, ZG16B, KLLN, UNC119B, IFNAR1, FAABTP, CD27, PIF1, DGCR6, MAP6, TTC39C, ZDHHC5, LYLDT1, EGLN2, OXGR1, STIM1, CATSPERZ, RNF43, GRIPAP1, ARMH3, GPR176, EEF2, KLHL13, EPS15L1, SSBP4, TEF, ZNF610, RTF1, CEP76, LIN7B, ALOX15, ELAC2, SLC23A2, ZNF219, SCN8A, SETX, GEMIN4, SLC25A17, NPIPA9, GGNBP2, CALM3, TTLL1, RNF128, C10orf88, G6PC3, YIPF2, ARHGAP35, DEPDC5, MEAK7, EVL, KRT18, TM6SF2, PORCN, APBA2, MDGA2, GDPGP1, FXYD2, C19orf73, SYT5, IGFBPL1, GRK2, VRK1, CHP2, ZNF878, RIC3, GLYR1, C2CD4C, SLC26A11, UBR7, MIEF2, RHOV, SNCG, WDR25, CCNF, EPB41L1, TPCN2, ZNF385C, BEX1, RASGEF1A, ZNF649, PPM1H, NIP7, KBTBD7, ACE, PANX1, PCDH19, FTO, SPRED3, LASP1, ZNF569, RAB3D, PSTK, ARHGEF7, SPTBN4, SP6, MMP24, KLHL34, CCDC62, TESC, CMIP, CYB561, GOLGA7B, TRIM72, CCDC91, PTPRM, PALM, TRIM69, GNG3, CSTF2, SCYL1, MSANTD4, DENND6B, KCNC2, PARD6A, ADSL, TOM1, CD276, KDM8, FKBP1A, ZNF77, CTXN2, CACNA1I, SBK1, EIF1AD, CAPN5, SAFB, LBHD2, NEFH, NPTX1, LEO1, MMD, DNAJA3, SMIM17, ADNP2, HCN2, FLYWCH1, AKR1E2, MRM1, ATP6V0C, AFG3L2, CELF5, TMPRSS6, SIN3B, DEGS2, MTHFD1, PPTC7, EFTUD2, TRAP1, METTL1, HAPLN4, SKIDA1, KREMEN2, PPP6R1, SEPTIN3, MAP2K1, HINFP, PAK5, ZNF830, BBC3, APPBP2, HCN4, WSB2, GALNT18, PACSIN2, CRTAC1, RRN3, MAP3K10, SERGEF
Column: elife-70779-fig8-data2.xlsx-Raw_enrichment_results-Unnamed_512
Caption: of the adjusted p-value of each term. See also Figure 8—source data 1 and **Figure 8—source data 2**  Enrichment results of the genes in the consensus module (colored ‘turquoise’)

Genes (294): LOC102724200, DACT3, BEX1, BRSK1, USP10, PRPH, RAB9B, TEDC2, EIF2S3B, RAI2, USP47, ABHD8, CNTNAP3, NPTX1, RPTOR, NMT2, ANKRD54, BUB1B, GPR137C, MYG1, KREMEN2, KCNN1, TEX29, ACBD4, MMP24, TVP23B, MISP, DNAJC28, CEND1, NEXMIF, SFRP5, NUMBL, GALNT8, PRKCG, PLPPR2, DBNDD1, PACSIN2, TIPE1, CUX2, WDR13, DNAAF2, WDR44, EXOSC6, CDIP1, ANKRD13D, HEATR3, ESRRA, KRABD5, KCNAB3, PGS1, MAP7D2, NPTN, SLC35E1, DIPK1B, NECAB2, MANSC1, MPHOSPH8, ZNF528, GPX2, RYR1, RPS6KA6, GFOD2, SBF1, ZBTB7A, RAI1, MAGIX, DPY19L2, GPR83, DISP2, HROB, TNFRSF11A, CACNB1, LRRC57, FSIP1, ZNF774, MGAT3, GABRA5, ZNF213, ABR, BTBD18, ENTREP2, GDE1, STX17, VAMP1, RAB12, MYPOP, AARS1, ZSCAN1, ACACA, CCT8, ANKEF1, NPIPB12, LONP1, TBC1D8B, SLC16A8, BCAS4, WARS1, DSN1, TMEM97, CACNG4, PKMYT1, KBTBD3, OSBPL8, EXOSC2, PDK3, RCCD1, N4BP1, DUT, PRC1, ABCB9, TLNRD1, C2CD2L, MBTPS2, RHOF, CRTAC1, PIM2, ZNF239, KCNH4, FBXO21, LMO1, DHPS, B9D2, C11orf68, SCAMP5, ITPKA, RAP2A, EBP, ATP9A, SLC24A3, CST6, FKBP11, SLITRK1, METTL22, CALML3, SHANK2, DGCR2, TTC9C, DESI1, IFFO1, KCNH6, SPPL3, ST8SIA1, PSTK, MRTFA, CDS2, TFE3, PSMD3, ZBTB25, INSYN1, SCO1, MAPK6, SHC2, CSTF2, ZNF570, ADCY9, TANGO2, CCDC177, PANK1, SEH1L, LTBP4, HPS6, LTBP2, GAD2, CHST15, SIRPA, TRPC6, TSC1, TIMM22, PNCK, FGF13, UNC79, VPREB3, KLLN, ZFYVE27, DGKE, CNNM1, PMM2, BCL11B, BMERB1, ZWILCH, TMED3, WNT11, PRKCB, TLE6, YWHAH, NOP56, PSMD12, GNA11, MEIS3, FXYD6, RHEBL1, MIS18A, SSTR3, METTL2A, TMEM59L, GOLGA8H, KCTD17, PAK1, FIGNL2, CLIP3, SPRED3, APPBP2, HYLS1, MTFMT, ZNF93, NRIP3, MTMR4, GNAO1, TPSB2, GLTPD2, SUPT16H, CCDC91, SBK1, TTC9B, BOLA2, PPFIA3, SLC2A14, RRM1, TTLL12, NPAS1, PSMD7, COX10, C19orf73, NPIPA7, ABCG4, ALKBH8, TAOK3, UTP14A, XPNPEP1, B3GAT1, ADSL, TTLL1, DUSP14, PEG3, VPS18, PRR4, SPAG4, DUOX2, FGF22, CDH8, EIF5AL1, SPTY2D1, CHP2, FSD1, CACNA1F, ZNF473, FZR1, TMTC1, CILP2, PCDH8, EIF5, KCNJ14, RIMBP2, ATP23, KCNH3, CABP7, FAM117A, BEGAIN, ABTB3, SIX4, RUSF1, POLRMT, ALOX15, TRMT2B, ZNF610, LIG3, TIMM29, VWA8, TRIM66, ABCA3, SNX32, ALDH1A2, CTIF, FLYWCH1, CAPN1, PNPO, FBXL15, BLTP3B, KCNJ11, TRHDE, ST13, ASIC2, CCDC47, C2CD4C, COMMD3, TM6SF2, CEP76, HSD11B1L, TMEM132D, PDK2, FOXJ2, KCTD1, RWDD2B, HCN4
Column: elife-70779-fig8-data2.xlsx-Raw_enrichment_results-Unnamed_513
Caption: of the adjusted p-value of each term. See also Figure 8—source data 1 and **Figure 8—source data 2**  Enrichment results of the genes in the consensus module (colored ‘turquoise’)

Genes (292): SHD, GPHN, KAT7, ADPRM, TIMP2, WASHC2C, HAPSTR1, AREL1, STAC2, TMTC1, CCDC47, ARF3, SLC16A8, ZKSCAN2, ARSG, ZNF830, GOT1, PTPRA, NRIP3, ASPDH, SLC17A7, RBM11, IFFO1, CBLN1, SRC, MINAR1, SMARCA4, PPRC1, SSTR3, RTN4R, MIEF1, ZNF829, KRABD5, DGKH, RPS6KA4, CCDC157, HUNK, PITPNM2, GPR176, NPIPA9, SULT1A2, SFTPA2, SFRP5, MFSD12, TUBA1B, MEX3B, RFPL2, ENTREP2, SMNDC1, SV2B, HDX, FRMPD3, NUMBL, AFF2, BAG5, SEH1L, NPTN, ACVR1B, IGSF22, TSGA10IP, SF3B2, CILP2, MMP17, TMEM38A, CACNG3, PLPPR3, KLHL34, GLTPD2, RAB2B, LCN15, ADAM21, ZNF267, SCN4B, BORCS5, MAPK8IP2, RBM12, GVQW3, AAGAB, TIGD3, MBTPS1, KLHDC2, ASB2, DNAJA3, CRTC1, ABCC8, LONP1, SLC25A14, CYP46A1, ARMCX2, PPP1R9B, AKAP5, MAST3, SYP, PRC1, BAIAP2, GCH1, CDH7, GSE1, FIBCD1, PPP1R3F, MEI1, DDX25, ELMOD1, PCSK1N, ESCO1, ST3GAL2, SACK1G, GDE1, TLE5, AZU1, DDA1, WDR25, ACTR6, C11orf68, PALM, SGSM1, ABCC1, VAC14, DOC2B, MGRN1, RTBDN, TRIM66, TTLL1, PPP1CA, ASB16, ZCCHC12, ANKRD16, ELFN2, EDC4, SLC25A22, MACROD2, SHC2, ZSCAN18, TOX3, CCT8, MSL1, BCL7A, PKMYT1, SPAG4, SHF, FBXO27, NOS1, IPO7, MAGEE2, C2CD5, SUDS3, BEAN1, DISP2, NPIPB12, VMA12, LIN7A, PPFIA3, FAM171A1, ABR, ZNF213, STOML1, CREBL2, KIF20B, AQP11, ELAVL3, RANGAP1, SLC16A7, CAPN12, PTF1A, NOP56, DTWD1, IQSEC3, PRKCB, ALOX12B, RPTOR, CDC50B, SLC25A41, TMEM186, CHAC1, GOLGA7B, ZFP64, ZNF304, TMEM266, ANKRD26, LRRC37A3, CEP126, SULT4A1, PNMA8C, IPO5, PRPF40B, FOXJ2, KCNA1, HBE1, RNMT, ZNF66, UBE2I, ZNF28, SPATS2, UBE2S, ADNP, HSD11B1L, DNAJC28, CYTH2, INVS, TBC1D24, CCNF, VPS39, OLFM4, NAA20, RNF26, MPPED1, PANK1, SOX1, AASDHPPT, C10orf95, TOM1L2, CACNG4, CHST15, CALCOCO1, ZFP91, HINFP, BCAS3, PIWIL4, OAT, PPM1E, KICS2, TADA2A, SLC2A6, PWWP3B, LANCL3, REXO5, MINK1, FAM90A1, OTUD7A, PSPC1, ACOT9, RTL1, CHGB, ZNF286A, MPND, PDCD7, RAD51D, ZNF493, TTLL12, HAUS2, DKK3, TBC1D3L, MADCAM1, GART, SLC25A17, SLC8A2, DNAJB7, RS1, GLG1, AKAP1, CACNG8, KREMEN2, KCND1, SLITRK5, CNNM1, CDH2, FGF22, SYT1, CD276, ATP1A3, RALBP1, BBC3, ATP6V0A1, NSMCE3, ZNF263, KNSTRN, OSBPL8, BRAP, EGLN2, CAPRIN2, RORA, GNB5, PDZD4, MANSC1, HEXIM1, PLD3, TMEM223, SLC43A2, PRRT2, AMFR, KRTAP5-7, STRN4, PRR15L, PTMS, BAIAP2L2, CYB561, MYO5B, PRDM4, CAMKK2, CELF5, TIMM8A, SEPTIN5
Column: elife-70779-fig8-data2.xlsx-Raw_enrichment_results-Unnamed_514
Caption: of the adjusted p-value of each term. See also Figure 8—source data 1 and **Figure 8—source data 2**  Enrichment results of the genes in the consensus module (colored ‘turquoise’)

Genes (297): RBM12, ADAMTSL2, DCT, RTF1, TLN2, RNF34, DOK6, KCTD13, EIF1AD, CFAP61, LIN7A, CACNG3, CHODL, PKMYT1, ZNF519, OTUD5, AKAP11, ZNF263, HSFX1, BMAL1, F7, B4GALT6, GNRH2, SULT4A1, SCYL1, MPPED1, GRIN2A, CLCN5, GPR19, RNF112, KCNC1, USP2, PTCHD1, BAHD1, ZSCAN29, EML1, MISP, VPS33B, TIPE1, KLHL22, SLC17A7, SCG5, RACGAP1, GNB3, FLCN, CDIP1, BLCAP, HEATR3, CAPRIN2, ULK1, RPH3A, SPATS2, BAIAP3, VAPA, GH1, HCN2, PDE1B, ACYP1, MADCAM1, NKX1-2, KNSTRN, KPTN, SLC27A2, TMEM184B, RILP, ITGA3, HNRNPL, NSMCE3, PPP1R3F, PIK3R2, ESRP2, SARM1, TAMALIN, M6PR, TBC1D8B, CYP24A1, CDON, PEAK1, SIN3B, XPOT, FHIP1B, ACE, OAT, CTR9, RNMT, BAIAP2, KCNA5, RHEBL1, PDK3, MBOAT7, PIM2, ZNF468, CRTAC1, CACNA1I, PTPRA, ZNF14, SLC5A3, ZNF267, NUDT21, GLA, SYN3, PLPP7, CCDC86, FSD1, ALOXE3, CST6, CALB2, EIF3C, GOT1, TRIM37, USP27X, GPRIN2, SCN2B, PHF20, HSP90AA1, PACS1, SPHK2, SIPA1L3, WIPF2, RTL6, CYP1A1, CHRM1, PRPS1, GEMIN4, ZNF628, PIP5K1C, B9D2, PGRMC1, TP53TG3D, PTPN5, EGLN2, DENR, TRMT6, AFG2B, MLLT1, MAP7D2, CACNG1, CACNA1F, MAZ, MLX, PVALEF, C11orf87, BORCS5, ARHGDIA, MBD1, NRXN2, ARVCF, ZNF711, HPRT1, PPP1R13B, OTUB2, VSTM2B, TOX4, GTPBP3, ZNF749, NOLC1, SLC68A1, EIF2S1, TBC1D10C, TIMM50, SPTB, HSDL1, CWF19L1, ABCG4, INSYN1, MTMR4, CRK, WDHD1, AZU1, HIPK4, KLHL1, SESN3, MTRFR, GRK3, PMM2, KRTAP5-8, BEX5, BEGAIN, RMC1, WSCD2, MEIS3, LRRC4B, PNMA8A, TMUB2, TMEFF1, DENND5B, VCPKMT, COG1, XYLT2, GUCY1A2, MIS18A, SPC24, SCAF1, PGAP3, ERC1, STK24, PPFIA2, ZNF441, CELF5, CMTM4, FKRP, GNPTAB, NAGPA, SSTR2, IPO7, REXO5, FBH1, CANT1, ZNF821, SHANK3, FZR1, TLK2, MTHFD1, OTOGL, EFL1, GPR179, ZNG1F, THNSL1, NFE2L1, RNF215, HS3ST4, TIAM1, MED6, MINDY3, C15orf61, MOCS3, TAFA2, SRRM4, HOMER3, ZFP3, NUTM2B, KSR2, MYO5A, LONP1, PIP4K2B, ZNF106, AP2A2, TLNRD1, KCTD14, MAST1, MCAT, KCNH3, RPGRIP1L, KCNJ4, TBC1D24, EPN1, ATRX, CAPN5, CHRNA7, HEXIM2, GRIK5, MINK1, CRYM, SKA3, FLRT3, GOLGA7B, CILP, XK, GID4, ELFN2, P3H3, BIRC2, PDXP, ZC3H7B, ZNF585A, ARHGAP44, MASTL, DUSP5, CD276, ZNRF1, RGS9, FBXO31, NRIP3, ZNF430, EIF2AK4, NLE1, L3MBTL2, TIGD7, TUBB4A, FAIM2, HTR7, SREBF2, ATP6V0C, ZKSCAN2, CREBL2, MED16, GRIPAP1, ST8SIA2, L1CAM, RAD51D, KRAS, ADPRHL1, ZCCHC18, SIM2, PLPPR3, ZNF324B, CCDC183
Column: elife-70779-fig8-data2.xlsx-Raw_enrichment_results-Unnamed_515
Caption: of the adjusted p-value of each term. See also Figure 8—source data 1 and **Figure 8—source data 2**  Enrichment results of the genes in the consensus module (colored ‘turquoise’)

Paper: PMC9005191 (part 54 of 167)
